Paper: PMC11468991
Gene lists read by software from the paper's tables and supplementary files (Rummagene). Names were converted to human gene symbols, whatever the organism studied; row order is not kept.

Column: ADHM-12-2203044-s003.pdf-0-Gene
Genes (33): PARVA, ST6GAL1, ANXA5, GIT1, TESC, ACTN1, BOD1L1, ANKRD62, ACTG1, APOE, ARF3, BCKDHA, CNN1, BPI, BGN, RPL14, ARFGEF1, CALHM4, NT5DC2, LPA, ACSS2, ABCA7, ANKRD40, ARID4B, ADIRF, ABCC5, ANXA2, ACTC1, CELSR1, YDJC, ABCC2, BCL9, ACTA2

Column: ADHM-12-2203044-s003.pdf-1-CENPF
Genes (37): COL4A3, BMX, EIF4B, POLK, EEF1A1, COL3A1, DES, CLASP1, CFAP100, DUSP16, COL1A1, CLDN8, FABP12, CKAP5, SWI5, CEP350, CSTF3, EFHB, COL5A2, ERLEC1, EFEMP1, CEP70, COL6A3, DSTN, STAU1, COL6A2, GSPT1, COL2A1, TESK1, COL1A2, DENND2A, CHD2, FAAH2, CSRP1, CBFB, CHD3, F5

Column: ADHM-12-2203044-s003.pdf-2-FBN1
Genes (38): H4C1, IFRD2, PKNOX2, LTBP3, MCRS1, HDAC3, ERICH6, MYLK, OTX2, GJA8, ITGB6, PRAME, FBLN5, MBD1, LPP, FBN3, MFAP4, LTBP4, ITGAD, SETD5, GJC2, LHX3, LGALS1, MBD4, MED31, FHL1, FLNA, GSN, FGFR2, H3-3B, MATK, MAP3K11, HNRNPK, KLHL2, MAP7D1, HEATR1, FLNB, GFOD2

Column: ADHM-12-2203044-s003.pdf-3-MYH11
Genes (37): OR8S1, TPR, CPSF4L, MYH9, PANX3, SEC31A, PROSER2, BPTF, ACY3, OR6C3, PDLIM7, DCX, PRDM11, GALNT2, TOB2, HERC4, NUAK1, OR52B6, PHF12, PTPRQ, WDR33, OR2G3, NMRK1, FAM3D, PIEZO2, NLRX1, PROB1, FAM222B, PCNX2, RSL24D1, PRR11, NTF3, NFAM1, MAEL, ZDHHC1, JAG1, NCKAP5L

Column: ADHM-12-2203044-s003.pdf-4-MEFV
Genes (35): RIPOR2, SLC24A4, TONSL, ATR, SLCO5A1, RASSF10, STK16, RGS20, TRIOBP, TAGLN, TPM1, TBC1D3B, ATP1B2, RGS21, HIVEP3, MTERF1, RAP1B, SPATA13, RAB7B, PTPRO, STK32B, NEK8, SLC20A2, HES6, TSPAN31, TMEM87A, SERPINB13, TAOK3, SFXN2, RABL6, SYTL4, SLITRK6, SPATA24, LMO2, EBF1

Column: ADHM-12-2203044-s003.pdf-5-TUBA1B
Genes (19): ZKSCAN7, TUBB, TUBB4A, CACNA2D3, TUBB4B, CACNA1C, ZNF493, ZBTB17, TUBB2B, VPS54, CACNA1E, ZNF525, ZNF778, WDR6, VIM, VCAN, ZFHX2, PTPN13, WDR81
